Gene lists read by software from the paper's tables and supplementary files (Rummagene). Names were converted to human gene symbols, whatever the organism studied; row order is not kept.

Genes (17): RACK1 RPL10 RPL11 RPL13A RPL19 RPL22 RPL23 RPL26 RPL3 RPL7 RPLP0 RPS13 RPS14 RPS20 RPS26 RPS3 RPS3A
Column: 40364_2021_Article_311.nxml--Ribosomal_proteins
Caption: cell carcinoma tumours of the nasopharynx and normal control uncovered three RP genes (eL27, eL4**3**)  List of differentially expressed RP genes in the context of NPC tumourigenesisLarge (60S)uL14eL27aeL41aeL43aSmall (40S)uS7uS8uS19eS26eS27aeS31

Genes (6): RPL23 RPS15 RPS15A RPS26 RPS27A RPS5
Column: 40364_2021_Article_311.nxml--Ribosomal_subunit

Paper: PMC8247250
